Paper: PMC6857517
Gene lists read by software from the paper's tables and supplementary files (Rummagene). Names were converted to human gene symbols, whatever the organism studied; row order is not kept.

Column: fmolb-06-00122.nxml--Gene
Caption: Importantly, a total of 29 upregulated genes were co-located with various microRNAs (**Table 1**)  The list of 15 microRNA host genes with the most prominent expression changes observed in MDA-MB-231 cells after shRNA knockdown of IGFBP6SORCS2SYTL3F13A1DMDCEMIPCACHD1ARRB1DOCK10IRAK3PDCD4HLA-BROBO1CLUSCP2UGCG
Genes (15): ARRB1, CACHD1, CEMIP, CLU, DMD, DOCK10, F13A1, HLA-B, IRAK3, PDCD4, ROBO1, SCP2, SORCS2, SYTL3, UGCG
